Gene lists read by software from the paper's tables and supplementary files (Rummagene). Names were converted to human gene symbols, whatever the organism studied; row order is not kept.

Genes (9): CCL4L2, CCR10, CCL13, CCR8, CXCL17, CCL25, CCR3, CCR4, CXCL6
Column: DataSheet1.docx-0-CCL27

Genes (9): CXCR1, CCR3, CCL27, CXCL3, CCR8, CCL25, CCL4L2, ACKR4, CCL13
Column: DataSheet1.docx-2-CXCL6

Paper: PMC11882427
